Paper: PMC10828575
Source: Rummagene, which extracts columns of genes from supplementary tables. Genes are given as human symbols even where the study used another organism, and not in the table's order.

Column: mmc1.docx-0-Gene
Genes (7): SMAD2, GAPDH, MUTYH, MSTN, SMAD3, MYOG, MYOD1
